Paper: PMC10746527 (part 4 of 4)
Source: Rummagene, which extracts columns of genes from supplementary tables. Genes are given as human symbols even where the study used another organism, and not in the table's order.

Column: mmc6.xlsx-Analysis_3-Genes
Caption: Supplemental Table 5
Genes (5): PCBP1 HNRNPA1 CCT4 EIF4G1 CDK6

Column: mmc7.xlsx-Neighbours_HIV1_NEF-Unnamed_3
Caption: Supplemental Table 6
Genes (880): CD55 TSPAN9 STXBP3 CAPZB CD48 UGP2 PECAM1 TSG101 DOCK9 MOV10 HYCC1 HS2ST1 FMNL2 SLC2A3 RPE SNRPG VPS25 SLC29A1 C16orf54 CLTA TTYH3 VAMP7 CD82 KCNAB2 H3C1 BIRC5 NAA40 ATP1B1 PTPRCAP GAS2 VPS4A ACTR10 CORO1C H2BC3 GNAZ TBC1D10A PPAT TANC1 ACTR1B STK39 PIK3C2B SERINC1 VPS28 GNG2 PTP4A2 RFK VCL ANKRD50 CIB1 SVIP IFNAR2 OSCP1 HP1BP3 BDH2 BRIX1 ANXA11 BCR SERPINB8 DOCK2 UBE2L3 SLC16A3 FAS RGS19 MAP2K2 TMEM138 QTRT2 ITGB3 STRADA DNM2 DNAJC5 TMEM26 CXADR UBE2F HNRNPC RAB22A ZC3HAV1 ELMO1 CLIC4 RASSF2 SV2A RAB5A PDCD6 H2AC21 FAHD2A NAXD CD226 VAMP2 ATG4B RHOF CYFIP2 MYL4 BAZ1B CADM4 CD28 SYNGR2 LRP8 SCAMP3 CD1B EZR GSTK1 RPL3 DOCK7 ALKBH7 SH3GL1 CMTM6 CAMK2D KRAS HLA-A EPHA3 PSMA5 CDC37 ACTA2 GNAI2 NCKAP1L CRK NOTCH2 TSPAN15 ABI1 TLNRD1 SKAP1 PLXNA1 ARAF SLC23A2 TOP2A MAP4K4 ABCC4 ADCY7 RAP1GAP PSMB2 RPLP2 ITGA5 CYSTM1 TBC1D10B BMPR1A ABCC1 CD151 CDC42 ATP11C LIN7C BAG2 SF3B5 HEBP2 ARRDC1 MBP STX16 FTH1 TBCA ATP2C1 LRRC8A PARVG MAPK3 H1-2 TIPE1 STK38L ACSL4 YWHAH SLC7A6 PIP4K2A PIP4K2B VTI1A RP2 TMEM237 ILDR2 CRACR2A PIK3R2 PI4K2A RPS27A AURKB MYADM RALBP1 MVB12B RAC2 SLAMF6 PEF1 SYK STX4 MYO1B LIMS1 MGMT NRAS LLGL1 EXOC8 GYPC ICAM2 LRRFIP2 CSNK1G3 H2AZ2 ATP6V0A2 ZNRF2 TAOK3 SLC12A2 PLK1 BLVRB FIBP MYL6 PLEK ARHGAP17 IL10RB RAB2A PSEN1 SCAMP2 SLC7A1 HYCC2 EHD4 CFL1 IGSF3 GRB2 SH3GLB2 GRK3 CORO1A MGRN1 LAT RAB18 ELOC YWHAG INSR SLC38A2 C10orf88 MEAK7 SNRPE CACYBP RAB5B STOM CD47 MYO1C TNFAIP3 SLC44A1 HEXB SUMO2 GNB4 ABTB3 NSF TSPAN2 NEDD8 CD81 ARVCF CD53 GALNT2 HLA-B RAB5C LYPLA1 RAB37 KCTD9 RSU1 AP2A2 RPL14 VTA1 NEU3 IGSF8 LRRC1 KIRREL1 STX12 FBXL20 CDCA8 MYL12A ARPC4 NDRG1 SELL PPP1R16B RHOG VAV1 ATP6V0D1 CAPZA2 RPL7 ITGA6 UBE2V2 TATDN3 PRKAA1 PPP1CA CD99L2 NCOR2 CTSG ENPP1 CLIC1 UBXN6 TNIK CYTH1 RAB8B YWHAQ SLC39A14 HDDC2 GRK5 TTC9C GTF3C4 PRDX5 PIP5K1A SNRPD1 UBTD1 RASA3 TUBA4A ITGB1 CBL CASK SLC1A4 FERMT2 DUSP3 JAM3 PPCS GNAI3 PPFIBP1 SLC9A1 KCTD10 IQGAP2 OSTF1 SLC38A5 HIF1AN DOK2 PACSIN2 GRK6 GPA33 CIT VASP HVCN1 VANGL1 ACTBL2 CD2 RPS6 PLCB3 PCBP2 JAG2 COMMD1 NIFK TSPAN5 TRAF5 MPP2 VAV3 IQGAP1 SBF1 TPM3 ARF1 SFT2D2 YWHAZ CYBRD1 ATP6AP1 CD69 SPTBN1 DDT CD247 HYPK PSD4 SFT2D1 ACTG1 MACROH2A1 KIF14 RAB33A SMS PLEKHO1 CARMIL2 PTPRF CHMP4A LAMTOR1 PIP5K1C NIBAN1 VKORC1 SPN TMC8 WASF3 LNPEP STK38 CAB39 AEBP1 ICAM1 ABHD17B NHERF2 RAB6A ARL13B C2CD5 ATP1A3 AIDA ATP2B1 ANO6 CSNK2A1 RAB2B COPS8 RASA2 H4C1 IL17RA ERVH48-1 MAPK9 ULK1 DDAH2 RAP2B HEBP1 RPS26 EFR3A STK24 TBC1D10C DNASE1L1 SNAP23 DGKA GNAQ EXOC2 CTNNA1 VLDLR FABP5 EXOC3 GAS7 STXBP2 PIK3R1 STX6 TK1 RELL1 SERINC5 RPL27 GLTP DGUOK SLC2A1 ATP11A RPL23A SLC12A7 SIRT5 CAPN5 SLC1A5 NAPA MITD1 SIRPG OAS2 CEP55 LRCH1 SLC44A2 HINT1 PRKCB RANGRF LGALS1 SHCBP1 DEF6 BLK GNB1 RPS23 SNRPF ABRACL SNRPB RAB8A AAK1 HLA-C PPP1CB ISG15 RIMOC1 SORT1 RPL30 CD59 GCSAM H2BC9 CSRP1 SRI SH2D1A DOK1 SCARB1 LRRC8C NAPG FYB1 CC2D1A EVI2B EFNB1 FBXL15 ARF5 SLC9A6 SLC29A2 MIF NCSTN EXOC1 NCK2 PACSIN3 ANXA6 UBTD2 ARL2 DAAM1 SLC35E1 RALA CD3E SPPL2A MOB1A EEF1D NDRG3 CHMP1A SH3GL2 SNAP29 SRGAP2 ENPP4 CBLB RAC1 MTHFS UBE2V1 RPL17 ST13 SLC16A1 TRAT1 THY1 ANXA4 RDX EPB41L2 PRKCQ TSN TSPAN33 NT5E YWHAB MYL6B PRKAB1 BPNT2 SLC7A5 PPP2R5E RACGAP1 APH1A EPDR1 SRC RAB11A URM1 RABGGTB GNA13 STK26 PI4K2B ENDOD1 TESC RAB4B RASGRP1 VAMP5 VPS37B SLC26A6 NOTCH1 SLIT1 YWHAE VAMP3 EHD1 CD99 BTN3A3 AKT2 UBE2N SUB1 SLC43A1 ANXA2 DOCK11 CDCA3 ICAM3 PLEKHF2 SYPL1 BROX STX10 ZAP70 SLC20A2 MYO1G ARHGAP9 CNP STXBP1 PTPRC GNAS CCNY ATP1B3 FLOT2 ISOC1 FLVCR1 CSK PPP2R5C CAPZA1 FLOT1 ELOB SLA2 RIPOR1 LCK ARL15 TMED3 ADAM15 SLC1A3 SLC19A1 DERL1 RRAS2 RECK COMMD10 CD4 PCOLCE2 H1-0 SNF8 COMMD4 PPIL3 S100A10 RAB23 CNPY3 MPP7 FAM234A RAB35 CSNK2B CRKL CADM1 RAB14 M6PR TM9SF4 PI4KA DIAPH3 GSTM2 NCS1 SLC4A2 PLPP1 DCTN3 CD5 EPB41L5 CD7 NEO1 DSTN SLC19A2 RPS6KA1 CD2AP CYFIP1 ATP13A3 ROCK1 SLC35F2 TRAF2 CSTB TAOK1 GNG10 RHEB NCKAP1 POLR2H HHIP EXOC6B MPP1 SNAPIN TOP2B GNB2 NIT1 AKT1 PPM1B MBLAC2 TMEM106B CD63 CNN2 ARF6 ARL3 PRKACB CENPV LMBRD2 PLCB1 RPS8 LAMP2 RAB1B ERBIN PAG1 ZDHHC5 BRK1 TMED9 ATP1A1 PSMG4 PTPRA GIMAP5 VAT1 SNTB2 ARHGDIA GNPDA2 DIP2B CTH PTPRK UBASH3A TM9SF2 PTPN6 MECP2 ARL1 PLCG2 EXOC6 RAB11B EXOC4 SLC11A2 GID8 RAB10 TSPAN14 CHMP5 P2RY8 SYNE2 EXOC5 ABR MVB12A CIAO2B TRAPPC3 DAG1 SUMO1 ARHGAP1 PLSCR1 FMNL1 TRAPPC1 RPL18 PDCD10 LRRC57 NPTN ATP7A EHBP1L1 MTMR1 ADAM10 IST1 TYK2 GLIPR2 RPL24 USP12 RHOA CXCR4 TBC1D24 VAV2 PLS1 CRYL1 FYN SDCBP DENR BTN3A2 STX11 LAIR1 PELI2 VIPAS39 MYL3 ATP11B SLC4A7 ZDHHC20 EXOC7 PLEKHO2 RNF130 ACTC1 SLC16A10 PTPRS KIRREL2 PPIL1 ALCAM NME7 ECE1 EMB SELPLG ITGAV ARPC2 SRGN PKN2 ARPC5 H1-5 DCTD RAB1A RHOH DNPH1 MFGE8 SH3KBP1 SH3BGRL ACP1 KIF23 PLCG1 PLCL2 COQ5 TUBA1A RAB7A NHERF1 RSPRY1 CSNK1G1 EPB41 ATP8A1 TNFAIP8 RSL1D1 SLC39A10 APBB1IP H1-10 SLCO3A1 YES1 TNFRSF10B SIT1 GABARAPL2 EIF1 RPL5 ATP6V1F IL1RAP COTL1 PRKAG1 ABI2 PTGER4 TXNIP RAP2C IFIT1 PLSCR3 NF2 JAK1 TXN RAB43 PRC1 OTULIN TFRC MDP1 KYAT3 SLC3A2 ABI3 ATP2B4 ATRN EPHB2 CTNNB1 WASF2 SLC5A6 TUBB8 SLC16A7 RAB27A ABTB2 RFTN1 RAP1B PSAP CD9 ARHGAP31 BTN2A1 FLNB GRAP DYNLRB1 SLC30A1 SOD1 RRAS FCGRT RPL23 SCARB2 KCTD13 GPSM3 PRKCD CYRIB ATP6V1D PURA SNX17 RAB21 GNA15 PTK7 KIAA0040 TLN2 SNRPD3 BSG ITK RPS6KA5 CD3D BANF1 CLTC ATP6V0A1 TSPAN7 FERMT3 RAP2A ARL2BP ACTN4 DOCK10 DLG1 CNNM4 NMRAL1 SLC30A7 COMMD9 PRKD2 PMVK CDK1 UBASH3B HECTD4 GOLGA7 SHISA2 RAB44 ITGA4 H2AC11 KIF4A CUTA CD1D HSBP1 B2M RASAL3 CPNE3 KIF20A DSG2 AKT3 CD38 CD3G GABARAP PDCD6IP MYO1D THEMIS ACTN1 SLC5A3 RAP1A CHMP4B SCAMP4 MPZL1 PANX1 FGFBP3 BIN1 YKT6 DAGLB WDR48 WDR81 QTRT1 PITPNA CAMKV SPNS1 CD1C RPS2 SLC39A6

Column: mmc4.xlsx-Vesiclepedia_-_EV_data-Unnamed_1
Caption: Supplemental Table 3
Genes (1082): TTLL12 MTNAP1 EIF3F RASAL3 CD37 APRT PALM2AKAP2 DCUN1D1 EPB41 GCN1 EEF2 CDC123 UBE2L3 SMPDL3B CNP SRSF1 ANP32E KIDINS220 HSPA8 DARS1 EIF4G2 MOB1B PCMT1 FABP5 FGB RNASE4 ATP1B3 DNAJB1 ABRACL GLG1 RGS19 KPNA2 IQGAP1 FSCN1 SRGN UBA1 AHNAK SMN2 PTPRC ITGA4 GALNT2 RNF20 HNRNPU ATP5F1B CHST11 ITGA2 ITM2B GEMIN5 FGG RPL5 PSMA7 ACTN4 PSMA5 GRB2 GFPT1 VPS4B STMN2 CLIC1 TPP2 RAB1A ITK NPW ASNS PCYT1B PSMD8 SPTBN1 PELP1 VASN RBM39 RSU1 VCP TGFBR1 UBASH3B PCBP1 CAP1 TINAGL1 CYFIP2 ARPC1A TIMP1 CTSD AGRN STK39 TUBB4B GNAI2 PREP FGA BOLA2 RPLP1 RYR1 AHCYL2 CD7 UFM1 SERPINA12 ERBIN ITGB7 COPG1 JCAD DDX17 MCM2 RPS27A CDC42SE2 GNL1 RPL21 OLA1 SKP1 IPO4 FLVCR1 MYO18A LAMC1 ADH5 YARS1 EPB41L5 NHERF1 KRT6B DCTPP1 PLXNA1 C12orf75 RPL32 HLA-A RPL22L1 ABCC1 RPS17 PRPS1 TSPAN7 IGSF3 GLRX3 NDE1 VPS25 YWHAB S100A1 RAB10 PLPBP RHBDF2 MYH10 PACS1 RACGAP1 ESD CTPS1 FLII DYNC1H1 FIS1 HSPA4 UBE2C AP2A1 ARRDC1 YWHAG HBA1 EIF2S1 RUVBL1 RDX UBE2N FARSA RHOH PTPN6 ATP11C CNOT1 HNRNPH1 PSMD10 NIBAN2 PRKAR1A DAAM1 SCRIB PPP1CC AIMP2 GP1BB NOP58 NOTCH2 TARS1 YWHAZ REXO4 STIP1 UBE2O GLO1 SLC16A7 RETN VTA1 RPLP0 ACTN1 NAPG TOP2B CEP55 MICALL1 SLC43A3 CD63 RPL12 SOX5 MBLAC2 PEF1 SLC1A4 ICAM3 BAG2 GOLM2 RACK1 DIP2A CD81 STK24 GSPT1 PDIA3 ALCAM XRCC5 SNAP23 NRAS SEPTIN1 MCM3 SLC4A1AP COTL1 PLEK CLTC RUVBL2 EEF1D NCKAP1 DLG1 TTYH3 ACSL4 ENO1 EFHD2 RAB27B KIF11 EHD3 TWF1 CLEC4A HNRNPR GNB2 RAB11FIP1 PARP1 DBNL VAMP3 VPS37B CAPN1 RPL10 SLC2A14 CC2D1A EXOC4 SH3BGRL PDHA2 COPB1 RAB14 SYNCRIP BBS9 NRXN3 HSPA1B PCBP2 CACNA1A TNIK PIP4K2A CD320 IL2RG PRDX1 CACYBP MAGED2 SCAMP4 DSG1 PPP2R2A POLR2A EIF5 FMNL3 CSK MIF CHMP1A HNRNPA3 MARCKSL1 TNFRSF1A ICAM1 SRP68 UPF1 TSPAN15 HNRNPD MME ZAP70 CLTB FARSB PNMA2 SCAMP1 EFTUD2 DHX15 AGTRAP INCENP GALK1 ANXA6 RNF149 RHOG FXR1 RASA3 ATP2B1 SCAMP3 SELL DDX5 GFPT2 SSB PSMD13 COBLL1 EIF3C SLC30A1 RP2 SNRPD1 ITPR1 TOM1 PABPC1 CCNY LUC7L3 SLC38A2 PGK1 PTMA H2AZ2 CD4 CIB1 ACTB RO60 TARDBP SRI ABI3 NFKB1 TKT PACSIN3 GOT1 PPP1CB TPM4 DPP6 TWF2 ZC3H13 MPP1 PRKAA1 EPRS1 PSMD3 PLXNB2 FLOT1 RAP2A VPS37A RPS8 CYFIP1 CD55 NEDD4L OXSR1 ARF1 ANXA2 HSPG2 PTPRA RAB5B ACTR2 RPL30 MAP2K1 TXN H4C1 PGD CHD4 SP100 PPIA TNIP1 PEBP1 C16orf54 TMPO AASDHPPT LMNB1 TCP11L2 COPB2 CHMP4A ITGA5 RAP1GDS1 CLN5 ATL3 WDR82 PKN1 LGALS9 ATP6V1A BCAT1 PDCD6 RBBP4 ATIC PEPD SNRPD3 DMBT1 PFKP SLC12A2 PSMD12 CD226 GRWD1 RPL22 RGN PARVB RPA1 ELMO1 GALNT7 LTA4H EIF3L TKTL1 WDR20 WASF2 EIF3E TUBA1B MYO1C RFC4 H2AC6 LDHA TRAT1 PDZD11 EPB41L2 NUDC KPNB1 GNB1 CTNNB1 RPL18A SVIP RAB3D RALA MATR3 ARPC5L GART TSG101 DPYSL2 TAGLN2 PRKDC PNP FAM3C SNRPE RIC8A CALR ATP2B4 DEUP1 RPL19 ACTBL2 UBE2D2 PHGDH CNDP2 PA2G4 CHP1 CDK6 DKC1 IFITM2 CD38 ACTR1A SEC13 SLK RAD23B CCT5 NONO ACLY RASA2 IST1 ITGA2B CCT8 ANXA5 TRIM23 DDT UNC45A RHOA SRSF6 UCHL3 FERMT2 ATP1A1 BZW2 PRDX2 C12orf57 TPI1 RAB21 JPT1 LRRC1 PKM RAP1B AKT1 PPP5C DDAH1 ITGB1 TPM3 DIAPH1 PPP2CA HNRNPC CXADR SFPQ RPSA EIF4G1 DBN1 ELOC TNFRSF10B ARPC1B EDIL3 NAP1L4 TTC9C IPO9 PRKCB HHIP SNRPF CSRP1 PSMC4 NTN1 GMFG IMPDH2 EIF3B SRSF2 PABPC4 CADPS2 ECPAS RAB8B THBS4 MINK1 RFTN1 TMOD3 ARF5 SEPTIN7 DIP2B PSME2 TSPAN9 PDCD10 DDX39A RAC2 SRSF3 TBC1D10A TRA2B ITM2C CCT2 GNG5 PSMD11 MAP4K4 MOB3A HSPA5 RPL27A RAC1 ZDHHC5 EWSR1 FAM168B GPC2 SNRNP70 TUBB HRAS NUCLEOLIN TTC7B YES1 CORO1A OSTF1 SPN RHOC RPL29 CD28 LAMP1 DDX3X RAP2C PZP NPEPPS GRK6 RPL7 RPS4X COPA FUS RPL35 TTI1 PGLS VPS35 NOTCH1 HLA-G ADAM15 PI4KA CD53 CAPZA1 RTN4RL2 NOP56 CD6 GRK2 PRPF8 HSPH1 VANGL1 S100A10 CLIC4 PDCD6IP EZR RPS26 HNRNPA2B1 USP5 ADGB SLC7A5 PFN1 VIM ARPC2 MFGE8 CAPNS1 DNAJA2 ETAA1 DAB1 EIF2S3 MDN1 ALDH16A1 FMNL1 FASN DNPEP CD47 MCM4 ZDHHC20 CD2AP SF3B3 TM9SF2 PCNA RAN EIF5B AARS1 TNFAIP8 PTTG1IP RPS3A AP2B1 PGM1 ANK1 CXCR4 IGSF8 B2M RAB35 CLTA THEMIS IQGAP2 RPL13 ITGA6 CDC37 SLC1A5 LNPEP CD48 RPL23 CTBP1 GGT1 NDRG3 RAB22A IGF2R EFNB1 NME1-NME2 XPO5 HSP90AA1 CSNK1G3 PLEKHO1 RAB2A ILK RPS6 EIF5AL1 RPS9 TMC6 TRA2A PAFAH1B2 RHOF GAPDH JUP GTF2I SDCBP ITCH FAM234A CROCC PTPRF RPS24 CAPG TSPAN14 NCKIPSD PELI2 CHMP6 HYOU1 STOM CMPK1 RPL9 EHD1 HNRNPM RAP2B TUBA3C RNH1 SRP9 LCK CPNE1 EIF3M TPRN TUBA4A MYH9 COPS3 KIF23 ARF4 LCP1 RAB5C PRDX6 FLOT2 RAB8A GLIPR2 MTA2 KDM5A SLC39A10 CAT CAPN5 YWHAQ DHX9 GNG11 RPS5 VAT1 CNN2 ARPC4 MITD1 TMSB4X SLC38A5 DDX19A CAB39 NCAPD2 LIME1 ACO1 NAPA GOLGA7 IGLL1 PAICS JAM3 PRKACB ADAM10 SYNGR2 COL1A1 RPL6 ANXA1 CAPZB MSN EDC4 RPL18 ATXN10 TBC1D10C GPI HNRNPA1 STMN1 ANXA7 TMEM109 POLR2H PPP1CA EEF1G H2AC20 PSAT1 PTPRK WDR1 SLC12A7 TM9SF4 DPY30 TMED10 CHORDC1 MAPRE2 RAB11B MACROH2A1 ACACA RIPOR2 EGFL7 HLA-B RPS27 SRP72 KIF5B H3C15 RAB4B GSDMB PTK7 SNRNP200 APEH ARF6 BROX RPS3 CAPN6 PAG1 SLC4A7 RPL7A PRPF19 RAB11A CAD TSPAN4 GNA14 CARM1 AP2M1 SUB1 CD44 TBC1D10B MCM7 M6PR MYL6 UBE2M LRBA SIT1 TAOK3 EMB PACSIN2 TOR3A GSTP1 EIF2AK2 SLC39A14 BUB3 PSMA1 THOC2 UTP15 SLC19A1 FN1 ITGB6 ITGA3 SORT1 ACOT7 CD82 CHMP5 PPA1 TAOK1 CD99 PFDN5 TAF7L MPZL1 UBASH3A RNPS1 ARHGDIA CSNK2A1 NPM1 PPP2R1A DYNC1LI1 HSP90AB1 GNA15 VPS28 CSNK2B AP2A2 H3-3B ICAM2 SRGAP2 DNM2 SERBP1 GNA13 RAB7A ABCF1 LYN RASA1 GPA33 TFRC ALDOA IMPA1 ARL1 NRXN1 PSMD5 NF2 PAFAH1B3 PARK7 RPLP2 MCM6 SNF8 HNRNPL MSH6 PTPRCAP XRCC6 RPL17 F2RL3 PTGES3 PDHA1 HAT1 FLNA BRK1 SUPT16H PPP1R16B ARHGEF2 PRDX5 ACTR3 RPL14 NSF SELENOI LARS1 FHL1 CCT6A RPL10A SF3B1 SLC2A1 PSMD7 ILF2 NCAPG LIMS1 PSMA4 CHMP4B RPS2 SPTAN1 SSRP1 NSUN2 GNAI3 DEK PAK2 SH3BGRL3 RPL15 SLC16A1 EIF4A1 ATP1B1 FMOD MYO1G SERTAD2 RRM1 ABCC4 SLC13A4 SERINC5 EIF6 ITGB2 VPS29 RPS10 TRDN U2AF1L4 EVC BSG NUTF2 NARS1 ABI2 RPL8 CCT7 DDX1 CUL3 ARCN1 DAG1 MTHFD1 RPS12 GAR1 CD59 DDX46 PSMD14 PRMT5 ACTG1 ACP1 CCT4 AHCY LYPLA1 CXXC4 CDK2 RAB1B ATP1A3 NEDD4 ARPC3 SND1 TGFB1 S100A11 THUMPD3 GNGT2 ARHGDIB ZC3HAV1 G6PD PSMC5 USP14 DCP1A TLN1 RPS7 ANLN ARHGAP30 KIF20A PSMC3 DNAJC13 PKP4 TUBB8 EFR3A SDF4 CSE1L APOC3 RPL13A CALM2 FILIP1 SLC7A1 H2AC14 RANBP1 TRIM25 NLRC4 HUWE1 PGAM1 EXOC2 WASF1 TRIM28 SMC2 HNRNPF PRPF40A EHD4 VCL RPS14 ARL6IP5 YWHAH MAPK1IP1L MIOS NCKAP1L GNAQ UTRN CORO1C NHERF2 PLEKHB2 PLSCR3 DDX21 ALDOC CLEC1B GORASP2 DSTN PSMC6 ACTA1 ITGAL TNFRSF8 EFNB2 FMNL2 SRSF7 STXBP2 TCP1 WARS1 EEF1E1 STK10 GNB4 SLIT1 RPA3 H2BC21 PARD3 INF2 NUDT5 RIPOR1 H3C1 ARHGAP45 SRRM2 VPS37C FKBP4 SLC3A2 SF3B5 DEF6 S100A6 RAP1A U2SURP IPO5 NAP1L1 ESYT1 CAPZA2 RPL24 HEBP1 SNRPN PSAP PSMD2 SRSF11 SCAMP2 PLXND1 CCT3 PDIA6 TSPAN5 ANXA11 CD5 LDLR CYRIB LDHB VAMP2 PTP4A2 DNAJA1 MAPK14 CAND1 DOCK2 CSNK2A2 GAK RPL28 HLA-C SDCBP2 SLC29A1 MASP1 PSMC1 GDI2 ABI1 RPL3 PSMD1 TNPO3 BCR HNRNPH3 RPL4 CDK5 RSL1D1 PFAS RARS1 TBC1D15 ABCE1 BANF1 CDC42 STXBP3 SBF1 AIMP1 F11R LGALS1 GPSM3 YWHAE MDH1 STX4 TNFAIP3 GNG2 RPL11 VPS36 ITGB3 ST13 STX6 TGFB1I1 CFL1 DAZAP1 IARS1 SLC44A1 ZFP36L1 HNRNPK TOP1 PSMC2 ADAM9 AURKB LAMP2 SNU13 SNRPD2 PURA NECTIN1 VARS1

Column: mmc4.xlsx-Vesiclepedia_-_EV_data-Unnamed_2
Caption: Supplemental Table 3
Genes (25): CD244 SMIM24 TSPAN2 TTLL5 TSC22D4 ANKK1 RAG2 DTX1 ARL6IP4 STS CCAR2 FMC1-LUC7L2 TRPA1 MVB12B DGCR8 MVB12A ARHGAP31 CEP192 P3H1 HELZ2 SMG7 LIMD1 OR14K1 MCMDC2 SLA

Column: mmc5.xlsx-List_of_proteins-Unnamed_1
Caption: Supplemental Table 4
Genes (235): CDC42 CD4 CD82 BROX BSG ITCH CD99 SIT1 CD226 SLC30A1 UNC45A SELL IGSF3 ADAM10 DAB1 RTN4RL2 YWHAH FABP5 MSN TTYH3 PPIA RAP2A HSPA1B GNAI3 EMB ANXA11 ITGA2 WDR20 JPT1 EPB41L2 CD2AP CFL1 DNAJA1 UBE2D2 RPS27A DIP2B STS SPN UBASH3A GMFG APOC3 CLIC1 NRAS CXCR4 C12orf57 ABI3 MAP4K4 MVB12A ACTB ZDHHC20 GLIPR2 PDCD10 GRK2 HLA-B UTRN STK10 RHOH ITGB2 TAOK1 VPS28 VPS36 SH3BGRL3 PDCD6 SNAP23 CD28 PPP1R16B GGT1 HLA-A C12orf75 SLC3A2 CAPZA2 ARF5 RAB35 SLC38A5 ITGB7 F11R TSPAN9 NEDD4 PTPRCAP FAM168B CD44 DOCK2 HLA-C RDX NHERF1 SERINC5 NEDD4L FERMT2 CNP DAG1 GNA14 CLIC4 YES1 RHOA PACSIN3 VPS37B CD5 RP2 C16orf54 ARPC3 PELI2 SVIP PTPRF ANXA1 ARRDC1 DIP2A CD48 SDCBP2 ICAM2 VPS37A PDZD11 NHERF2 TIMP1 RAC1 UBE2N ITGB1 EZR CIB1 VTA1 SLC19A1 CSNK1G3 MYO1G CD37 ACSL4 CAB39 PPP1CB ABI1 ITGA5 TNFRSF8 RACGAP1 FMNL2 CAPZA1 SMPDL3B ATP11C ARF4 SLC1A4 PTK7 FLOT2 CYFIP2 WASF1 GRB2 PLEKHB2 TCP11L2 EDIL3 MAPK1IP1L CD7 RAB10 CEP55 RFTN1 ITGA4 KIF23 TFRC UBASH3B EHD1 MPP1 PKP4 OSTF1 RASA2 BRK1 DSTN EPB41L5 DDAH1 VPS37C ITGAL CD55 GOLGA7 PARD3 SDCBP ITGA6 PLSCR3 RAC2 CAT ARPC1A ICAM3 ABRACL TGFBR1 FLOT1 WASF2 STK24 B2M SRGN MOB1B CLEC4A TMEM109 CD81 SLC1A5 CDC42SE2 DEF6 MVB12B CD320 DTX1 ZC3HAV1 PDCD6IP AGRN FMNL3 ITK HSPA8 CHST11 GPA33 TSPAN5 CAPZB COBLL1 MFGE8 IL2RG EHD4 RHOG AGTRAP VPS25 RAP2C NPW ITGA3 CYFIP1 ICAM1 LCK PLEKHO1 IGSF8 VAMP3 CD59 LAMP1 RAB8B IFITM2 GRK6 RIPOR2 SRGAP2 RAP1A SLC44A1 PTPRC SLC13A4 TSG101 VANGL1 TBC1D10B SLC38A2 RAP2B PAG1 SNF8

Column: mmc5.xlsx-List_of_proteins-Unnamed_6
Caption: Supplemental Table 4
Genes (152): OR14K1 SELENOI PARP1 PRMT5 PRPS1 TRDN BANF1 ZC3H13 EIF4G1 RAN DDX39A DYNC1H1 GFPT2 MCM3 SF3B3 PSMC1 HNRNPA1 EIF2S3 TNFAIP3 TCP1 CARM1 ABCE1 FASN HNRNPD LNPEP AIMP2 SNRNP200 CCT3 UBA1 ARCN1 CCT2 VPS29 LARS1 YARS1 DDX5 PDIA3 CPNE1 RPSA THBS4 EPRS1 PHGDH SLC4A1AP CDK6 NARS1 TUBB4B XPO5 PSMD12 RPS12 PSMD3 RPS9 PKM CLTC TARS1 IARS1 EIF3M MCM6 EIF5 RPL30 MCM4 UPF1 SERBP1 HNRNPC PSMC3 DDX17 NAP1L1 CCT4 ANXA6 AP2B1 POLR2A DDX21 PSMC5 EIF3E ACLY RPS3A PSMD11 GFPT1 S100A1 DHX9 CSNK2A1 CCT6A SFPQ PRKAR1A SERTAD2 HNRNPK PSMC6 RYR1 AHCY IMPDH2 NDRG3 PSMD2 PSMD1 FARSA LYPLA1 TUBB PSMD7 HSP90AB1 HUWE1 NRXN1 RPS27 RNH1 CCT5 RARS1 CDK2 RACK1 DHX15 DYNC1LI1 HNRNPL MTHFD1 ARL6IP5 TRPA1 PNMA2 XRCC6 MCM7 RUVBL2 RRM1 MBLAC2 CCT8 AARS1 RPL27A XRCC5 HAT1 PFKP PCBP1 MTA2 JCAD HNRNPH1 MCM2 EIF3C TOP1 RUVBL1 HNRNPA3 TUBA3C PA2G4 UBE2O EEF2 RPS3 RPS4X TOP2B EPB41 TPP2 KIF5B ETAA1 NPM1 FILIP1 CHMP4A PSMD8 SBF1 EEF1G EIF6 DNM2 CSNK2B MYH9
